Paper: PMC8190568
Source: Rummagene, which extracts columns of genes from supplementary tables. Genes are given as human symbols even where the study used another organism, and not in the table's order.

Column: 10930_2021_Article_10006.nxml--Gene
Caption: LGMDs historically were characterized as autosomal dominant (LGMD type 1), autosomal recessive (LGMD type **2**)  Former LGMD subtypes were removed from the official LGMD list based on compliance with the new characterization in 2018 [4, 5]MYOTLMNACAV3DESGAAPINCH2TOR1AIP1
Genes (7): LMNA, GAA, TOR1AIP1, LIMS2, DES, MYOT, CAV3
